Paper: PMC12501054
Gene lists read by software from the paper's tables and supplementary files (Rummagene). Names were converted to human gene symbols, whatever the organism studied; row order is not kept.

Column: 41467_2025_63960_MOESM3_ESM.xlsx-Supplementary_Data_1-hgnc_symbol
Genes (40): C3AR1, CCL18, CCL19, CCL2, CCL21, CCL3, CCL4, CCL5, CCL8, CCR8, CD163, CD19, CD2, CD274, CD3D, CD3E, CD79A, CD86, CD8A, CD8B, CLEC9A, CSF1R, CXCL10, CXCL11, CXCL13, CXCL9, FLT3, FOXP3, KIR2DL1, KIR2DL3, KIR2DL4, KIR2DS4, KIR3DL1, KIR3DL2, LAG3, MS4A1, MS4A4A, STAT1, VSIG4, XCR1
